Gene lists read by software from the paper's tables and supplementary files (Rummagene). Names were converted to human gene symbols, whatever the organism studied; row order is not kept.

Genes (6): ASXL1, DNMT3A, JAK2, PPM1D, SRSF2, TET2
Column: mmc1.docx-1-Type_of_CHIP_mutation

Paper: PMC11701470
